Source: Rummagene, which extracts columns of genes from supplementary tables. Genes are given as human symbols even where the study used another organism, and not in the table's order.

Genes (19): ABCB11 ABCC4 ABCC8 ABI2 ABL1 ACAP1 ACE2 ACOX1 ACTB ACVR1 ADCY4 ADCYAP1 AFF1 AK1 AKT3 ALDH6A1 AP2B1 APC ARRB1
Column: 12864_2024_10508_MOESM3_ESM.xlsx-Sheet1-Unnamed_3

Genes (27): ABCB4 ABLIM1 ACAP2 ACOX1 ACOX3 ACTB ACTL6A ACVR1C ADCY4 ADCY5 ADCY7 ADCY8 ADM AK2 AKT3 ANAPC1 ANGPT1 ANO2 APC APC2 ARAF ARRB2 ATM ATP1A1 ATP6V0A1 ATP6V1B2 CDIPT
Column: 12864_2024_10508_MOESM3_ESM.xlsx-Sheet1-Unnamed_4

Genes (27): ABCC4 ABLIM3 ACOX3 ACTR2 ACVR2B ADCY5 ADCY7 ADCY8 ADORA1 AK3 AKT3 ALDH1B1 ANAPC13 ANGPT2 APC APC2 ARAF ASIC2 ATP1A1 ATP1A2 ATP6V0A2 ATP6V1C2 AXIN1 BCL11B BCL2 BCL2A1 FIG4
Column: 12864_2024_10508_MOESM3_ESM.xlsx-Sheet1-Unnamed_5

Genes (28): ABCG2 ACTR3B ADCY10 ADCY7 ADCY8 ADCY9 ADORA3 AK4 AKT3 ALDH2 AMHR2 ANAPC15 ANO2 APC APC2 ARAF AREG ARHGEF12 ATP1A2 ATP1B3 ATP6V0D2 ATP6V1D AXIN2 BCL2A1 BOC BRAF CHRM3 IMPA1
Column: 12864_2024_10508_MOESM3_ESM.xlsx-Sheet1-Unnamed_6

Genes (27): ABCG5 ADCY4 ADCY8 ADCY9 ADRA1A AGAP3 AK5 AKT3 ALDH3A1 ANAPC4 APC APC2 AREG ATM ATP1B3 ATP1B4 ATP6V0E1 ATP6V1E2 AXIN1 BAMBI BCL6 BMP7 BRAF BTRC CCNA1 GABBR2 INPP1
Column: 12864_2024_10508_MOESM3_ESM.xlsx-Sheet1-Unnamed_7

Genes (32): ADCY4 ADCY5 ADCY9 ADRA1B ADRB1 AGPAT3 AGTR1 AK7 ALB ALDH3B1 ANAPC5 AP2B1 APC APC2 ARAF ARRB1 ASIP ATF4 ATP1B4 ATP6V0A1 ATP6V1B2 ATP6V1F AXIN2 BMI1 BMP2 BMPR1B BTRC CAMK2A CCND1 COL12A1 GABRA2 INPP4B
Column: 12864_2024_10508_MOESM3_ESM.xlsx-Sheet1-Unnamed_8

Genes (36): ADCY5 ADCY7 ADCYAP1 ADRA2A ADRB1 ADRB2 AGPAT4 AGTR1 AHR AK8 ALDH6A1 ANAPC7 APC2 ARAP1 ARHGEF11 ARID1B ARRB2 ATF4 ATP2A1 ATP6V0A2 ATP6V1C2 ATP6V1G3 AXIN1 BCL2 BMP2 BMP2K BMP4 BMPR2 CACYBP CALML4 CAMK2B CCND2 CEBPA COL14A1 GABRA3 INPP5F
Column: 12864_2024_10508_MOESM3_ESM.xlsx-Sheet1-Unnamed_9

Genes (34): ADCY7 ADCY8 ADRA2B ADRB2 ADRB3 AGPAT5 AIP AKR1A1 AKT3 ALDH7A1 ARAF ARAP2 ARRB1 ATF4 ATM ATP1A1 ATP2A3 ATP6V0D2 ATP6V1D ATP6V1H AXIN1 AXIN2 BCL2L11 BMP4 BMP5 BOC CAMK2A CAMK2G CCNA1 CDON COL16A1 CSF1R GABRA4 INPP5K
Column: 12864_2024_10508_MOESM3_ESM.xlsx-Sheet1-Unnamed_10

Genes (34): ADCY8 ADCY9 ADRA2C ADRB3 AGTR1 AHR AIPL1 ALAS2 ALDH9A1 APAF1 ARAP3 ARHGEF12 ARRB2 ATP1A1 ATP1A2 ATP6V0E1 ATP6V1E2 ATR AXIN2 BDNF BMI1 BMP4 BMP5 BMP7 BRAF CAMK2A CAMK2B CAV2 CCND2 COL18A1 CSF2 CSNK1A1 GABRA6 IPPK
Column: 12864_2024_10508_MOESM3_ESM.xlsx-Sheet1-Unnamed_11

Genes (33): ADCY9 ADCYAP1 ADRB1 AGTR1 AIP AKT3 ALDH1B1 AOC2 APC ARF3 ARHGEF6 ATF4 ATP1A2 ATP1B3 ATP6V1B2 ATP6V1F BMP4 BMP7 BMP8A BRAF BRCA1 BUB1 CAB39 CAMK2B CAMK2G CAV3 CCND1 CD86 COL1A1 CSNK1D DUSP6 GNAT3 ITPK1
Column: 12864_2024_10508_MOESM3_ESM.xlsx-Sheet1-Unnamed_12

Genes (34): ADORA1 ADRB2 AIPL1 ALDH2 APC2 AQP1 ARF5 ARF6 ARHGEF7 ASPH ATP1B3 ATP1B4 ATP6V1C2 ATP6V1G3 BCL2 BMP8A BMPR1A BRD7 BUB1B CAB39L CACNA1D CAMK2G CBL CCDC88C CCND1 CDK14 CNDP1 COL1A2 COMMD6 CREB1 CSNK1G1 FLT3 GNG13 ITPKC
Column: 12864_2024_10508_MOESM3_ESM.xlsx-Sheet1-Unnamed_13

Genes (33): ADRB1 ADRB3 AKT3 ALPL AQP4 AR ARF6 ARNT ARPC2 ATP1B4 ATP2A1 ATP6V1D ATP6V1H AVP BMPR1A BMPR1B BRAF BUB3 CACNA2D1 CASTOR2 CCND1 CCND2 CDC42 CDK9 CGA CNDP2 COL21A1 CREB3L1 CREBBP CSNK1G2 GRB2 HCN4 MINPP1
Column: 12864_2024_10508_MOESM3_ESM.xlsx-Sheet1-Unnamed_14

Genes (35): ADRB2 AGTR1 AQP9 AR ARAF ARFGAP3 ASH2L ATP2A3 ATP6V1E2 AVPR1B BCAR1 BCAT1 BMPR1B BMPR2 CACNA1D CACNA2D3 CASR CCNA1 CCND2 CCND3 CD44 CDK5 CDKN2C CLTA COL22A1 CREB1 CREB3L2 CSNK1A1 CSNK1G3 DDIT4 DIO2 DPYS HTR1A IKBKB MTM1
Column: 12864_2024_10508_MOESM3_ESM.xlsx-Sheet1-Unnamed_15

Genes (36): AFDN APELA ARFGEF1 ARHGEF11 ARNT ATF4 ATP1A1 ATP2B1 ATP6V1F BCO1 BDKRB2 BMPR2 CACNB1 CAMK2A CCNB1 CCND3 CCNE1 CD63 CDKN2B CEBPA COL27A1 CPLX1 CREB1 CREB3L1 CREB3L3 CUL1 CXCL12 CXCL8 DDB2 DEPTOR DUSP9 EHHADH EP300 HTR1D IKBKG MTMR14
Column: 12864_2024_10508_MOESM3_ESM.xlsx-Sheet1-Unnamed_16

Genes (35): AKT3 APLN ARFGEF2 ARHGEF12 ARRB1 ATP1A2 ATP2B2 ATP6V1G3 AXIN1 BRAF BTRC CACNB2 CAMK2B CCNB2 CCNE2 CDC42 CEBPB CER1 CHRD CMPK2 COL28A1 CPLX2 CREB3L1 CREB3L2 CREBBP CUL3 CXCR2 CXCR4 DPF1 DVL2 ESR1 GAD1 HTR1F ITGAM MTMR2
Column: 12864_2024_10508_MOESM3_ESM.xlsx-Sheet1-Unnamed_17

Genes (34): ARAP3 ARNT ARPC2 ARRB2 ATP1B3 ATP2B3 ATP6V1H AVP AXIN2 C5 CACNG1 CAMK2G CCNB3 CCND1 CD19 COASY COL1A1 COL2A1 CPLX4 CREB3L2 CREB3L3 CREBBP CSF1R CYTH1 DCT DHH DPF3 DPYSL2 DVL3 FOXO1 GADL1 KCNK5 KRAS MTMR3
Column: 12864_2024_10508_MOESM3_ESM.xlsx-Sheet1-Unnamed_18

Genes (34): ARRB1 ATF4 ATP1A1 ATP1B4 ATP2B4 ATR AVPR1B AXIN1 BRAF C8A CACNG2 CCK CCND1 CCND2 CHAD COL1A2 COL4A2 COQ2 CREB3L3 CREB5 CSF2 CSNK1A1 CUL1 DGKA DISP1 DNM1 DPYSL5 DVL2 EIF4E ESRRB FXYD2 HADHA LEF1 MTMR4
Column: 12864_2024_10508_MOESM3_ESM.xlsx-Sheet1-Unnamed_19

Genes (34): ARRB2 ATP1A2 AVPR1B AXIN1 AXIN2 BCL2 BDKRB2 C9 CACNA1D CACNG3 CCKAR CCND2 CCND3 CFTR CHRM2 COL4A3 COQ3 CREB5 CSNK2A2 CTTN CXCL8 DGKB DNM3 DVL3 E2F4 EFCAB7 EFNA2 EIF4E2 FGFR3 FXYD2 GATA4 HIBCH MTMR8 P2RX3
Column: 12864_2024_10508_MOESM3_ESM.xlsx-Sheet1-Unnamed_20

Genes (34): ASAP1 ATP1B3 AXIN2 BCL2 BCL6 BDKRB2 BRS3 CAMK2A CCND3 CDC42 CHRM3 COL1A1 COL4A5 COQ5 CRB1 CTBP2 CYP24A1 CYP7A1 DDB2 DGKD E2F3 E2F5 EDNRB EFNA5 ERBB3 EVC2 FGFR4 FNIP1 GNAQ GSK3B MAP2K2 NSF OCRL P2RY4
Column: 12864_2024_10508_MOESM3_ESM.xlsx-Sheet1-Unnamed_21

Genes (33): ASAP2 ATP1B4 BCAP31 BCL2L11 C3 CACNA1D CAMK2B CCNE1 CHRM2 COL1A2 COL5A2 COQ6 CRB2 CREB1 CRKL CTNNBIP1 DCK DGKG DOT1L EFNB1 EGR1 EP300 ESR1 FBXW11 FNIP2 FRAT2 FZD10 GNAS HDAC1 MAPK1 PDE1C PI4K2A RIMS1
Column: 12864_2024_10508_MOESM3_ESM.xlsx-Sheet1-Unnamed_22

Genes (34): ATP2A1 BDKRB2 BIN1 C5 CALML4 CAMK2G CASP8 CCND1 CCNE2 CHRM3 COL2A1 COL5A3 CREB3L1 CSF1 CSNK1D CTNND2 CTPS1 DGKI DUSP6 ENAH EPHX1 FAS FBN1 FOS FZD10 FZD3 GLI1 GSR HDAC2 MAPK3 MLYCD PI4K2B PLCB1 SLC18A1
Column: 12864_2024_10508_MOESM3_ESM.xlsx-Sheet1-Unnamed_23

Genes (34): ATP2A3 BMP2 CALCRL CAMK1D CAPZB CCNA1 CCND1 CCND3 CDC14A COL4A2 COL7A1 CREB3L2 CRKL CSF1R CTNNA1 CTPS2 CUL1 DGKK EPHA1 ERG FLNB FMOD FXYD2 FZD3 FZD7 GATA3 GLI2 HDAC3 HSPA5 MTOR PIK3C2B PLCB2 SLC18A2 UPB1
Column: 12864_2024_10508_MOESM3_ESM.xlsx-Sheet1-Unnamed_24

Genes (34): ATP2B1 BMP4 CAMK1G CARNS1 CAV2 CCK CCND1 CCNE1 CDC14B CDC6 COL4A3 COL8A1 CREB3L3 CTNNA3 CXCL12 DAAM1 DGKZ DHODH DUSP1 EPHA2 ETV1 FLNC FZD7 GCM1 GDF6 GLI3 GNAS GRB2 ITGAV ITPR2 NRAS PIK3C2G PLCB4 SLC18A3
Column: 12864_2024_10508_MOESM3_ESM.xlsx-Sheet1-Unnamed_25

Genes (35): ATP2B2 BRAF CAMK2A CAV3 CCKAR CCND2 CCNE2 CDC23 CHRNA7 COL4A5 COL8A2 CREB5 CXCR4 DAAM2 DHRS3 DLG1 DNM1 DUSP10 EPHA3 ETV4 FZD10 GAB1 GDF7 GNA13 GNAI1 GPR161 GRB10 GSK3B ITGB3 KCNN2 PER2 PIK3CA PLCB1 PRKACA SLC1A1
Column: 12864_2024_10508_MOESM3_ESM.xlsx-Sheet1-Unnamed_26

Genes (35): ATP2B3 CALML4 CAMK2B CBL CCKBR CCND3 CDC27 CDKN2B CHRNA9 COL9A1 CYFIP2 DKK2 DLG2 DNM3 DUSP16 EPHA5 ETV5 FECH FFAR1 FZD3 GADD45B GNAI1 GNAI3 GRB2 GREM1 GRK2 HESX1 KAT2A LDLR PIK3CA PIK3CB PLCB2 PRKACB SLC1A2 SMOX
Column: 12864_2024_10508_MOESM3_ESM.xlsx-Sheet1-Unnamed_27

Genes (33): ATP2B4 CAMK2A CAMK2G CBLB CCNE1 CDC45 CDKN2C CGA COL9A2 CREB1 DIAPH1 DLG3 DUSP2 DVL2 EGF EPHA6 ETV6 FPGS FXYD2 FZD7 GADD45G GNAI3 GNAO1 GREM2 GRK3 GSK3B HOXA1 KAT2B PIK3CB PIK3CD PLCB4 SCN3A SLC1A3
Column: 12864_2024_10508_MOESM3_ESM.xlsx-Sheet1-Unnamed_28

Genes (32): BDNF CAMK2B CAMK4 CCNE2 CCR5 CDC6 CHRM2 COL9A3 CREB1 CREB3L1 DIAPH2 DLG4 DUSP3 DVL3 EPHA7 EWSR1 FYN GAB1 GCG GCH1 GNAQ GRB2 GSK3B HOXB1 ID1 IGF1 KRAS PIK3CD PIK3CG PRKACA SCN9A SLC1A6
Column: 12864_2024_10508_MOESM3_ESM.xlsx-Sheet1-Unnamed_29

Genes (31): BRAF CAMK2G CASQ1 CDC42 CDC7 CHRM3 COMP CPB1 CREB3L1 CREB3L2 DIAPH3 DLG5 DUSP4 EP300 EPHB1 EYA1 GAB1 GCK GCLM GNAS GPC1 GSK3B HHIP HOXD1 ID4 IGF1R PIK3R1 PIKFYVE PRKACB SCNN1A SLC1A7
Column: 12864_2024_10508_MOESM3_ESM.xlsx-Sheet1-Unnamed_30

Genes (34): CASP8 CCKAR CDK1 CHAD CHMP1A CHRNA1 CPB2 CREB1 CREB3L2 CREB3L3 DUSP5 DVL2 EGF EPHB2 FBXW11 FEV GIP GMPPA GNA13 GPC3 GSK3B GSTA4 HBEGF ID1 IFNG IHH IKBKB MAP2K2 PIM2 PIP4K2A POPDC1 PRKCB SCNN1B SLC32A1
Column: 12864_2024_10508_MOESM3_ESM.xlsx-Sheet1-Unnamed_31

Genes (34): CACNA1D CBL CCKBR CDK7 CHMP2B CHRNA5 COL1A1 CREB3L1 CREB3L3 CREB5 DPP4 DUSP6 DVL3 ENAH EPHB3 FLI1 FOSL1 GLP1R GNAS GPHN GRB2 GSTM3 ID4 IGSF1 INSR ITPR2 KIF3A KITLG MAPK1 PIP4K2B PML SCNN1G SERPINA7 SLC6A11
Column: 12864_2024_10508_MOESM3_ESM.xlsx-Sheet1-Unnamed_32

Genes (33): CALML4 CCNA1 CDKN1C CHMP3 CHRM2 CHRNA7 COL1A2 CREB3L2 CREB5 CYP1A1 DUSP7 FBXW11 FES FGD1 FLT1 FRAT2 FXYD2 GNAQ GRB2 GSTO1 HBEGF IGF1 INHBA IRS1 KIF7 KL KRAS MAPK3 PIP4K2C RARA SLC26A4 SLC6A12 TAS1R2
Column: 12864_2024_10508_MOESM3_ESM.xlsx-Sheet1-Unnamed_33

Genes (32): CAMK2A CCND1 CDKN2B CHMP4A CHRM3 CHRNA9 COL2A1 CREB3L3 CRH DUSP9 FGD3 FGF1 FLT3 FRZB FYN GNAS GRM5 GUSB HCLS1 HGF IGF1R KCNE3 KRAS LEF1 LRP5 LTBP1 MDM2 PIP5K1A RPS6KB1 SLC5A5 SLC6A2 TAS2R1
Column: 12864_2024_10508_MOESM3_ESM.xlsx-Sheet1-Unnamed_34

Genes (33): CAMK2B CCND2 CDKN2C CHMP4B CHRNA7 CHRNB3 COL4A2 CREB5 CRHR2 EFNA2 EGF FGF1 FOXO1 FRMD1 FZD10 FZD3 GPR119 GRM6 HGF IGF1R INHBA KCNK5 KMO MAFB MAP2K2 MAPK1 MED12L MGRN1 PIP5K1B RPS6KB2 SLC6A3 TAS2R16 TSHB
Column: 12864_2024_10508_MOESM3_ESM.xlsx-Sheet1-Unnamed_35

Genes (34): CAMK2G CCND3 CHEK1 CHMP4C CNR1 COL4A3 CSF1 CXCR4 CYP11A1 EFNA5 EPHX1 FGF16 FRMD6 FUT8 FZD3 GDF7 GRM7 HPSE2 IGF2 ISL1 KCNJ11 KCNN4 KYNU LPIN1 MAPK1 MAPK3 MED14 NR0B2 PIP5K1C PRKACA RUNX1 SLC6A4 TAS2R3 TSHR
Column: 12864_2024_10508_MOESM3_ESM.xlsx-Sheet1-Unnamed_36

Genes (34): CAMK4 CCNE1 CLTA COL4A5 CREBBP CRH CSF1R CYSLTR1 DVL2 EGF EPHX3 FGF18 FZD10 FZD7 GADD45B GNAI1 GRM8 HSPG2 JAK1 KCNMA1 KCNQ1 KRAS LIAS LPIN2 MAPK3 MED24 NBL1 NR1H4 PLCB1 PRKACB SLC6A5 SOS2 TAS2R39 TTF2
Column: 12864_2024_10508_MOESM3_ESM.xlsx-Sheet1-Unnamed_37

Genes (33): ADCY6 CCNE2 CFTR COL9A1 CRHR2 CSF3R CUL1 CXCR2 DRD1 DVL3 EPHA2 EPHX4 FGF19 FZD3 GADD45G GNAI3 GPC4 IGF1 INSR JAK2 KCNMB1 LEF1 LRP5 MC1R MED27 MEF2C NEO1 PLCB2 PRKACA PTCH1 SNAP25 SPI1 TAS2R4
Column: 12864_2024_10508_MOESM3_ESM.xlsx-Sheet1-Unnamed_38

Genes (30): ATF2 CDC42 CGA COL9A2 CXCR4 DBF4 DDIT4 DRD5 E2F3 ERBB3 ESR1 FGF20 FZD7 GRIA3 GSK3B IGF1R JAK3 KCNMB2 KITLG MAP2K2 MEF2D MITF MTOR NOG PLCB4 PRKACB SMO STAT5A STX1B TAS2R41
Column: 12864_2024_10508_MOESM3_ESM.xlsx-Sheet1-Unnamed_39

Genes (32): ATP1A3 CDKN2B CHRM2 COL9A3 CYTH1 DBF4B EDNRA EFNA2 EREG ESR2 FGF3 FH GDF6 HDAC1 IGF2 INVS ITGB1 KCNMB4 KLF4 KRAS MAPK1 MED23 MMP13 MYH7 NRAS PITX2 PLCD4 RXRA SMURF1 STAT5B STX2 TAS2R60
Column: 12864_2024_10508_MOESM3_ESM.xlsx-Sheet1-Unnamed_40

Genes (31): ADCY6 CANX CEBPA CNGA1 COMP CYSLTR1 DAB2 E2F3 EDNRB EFNA5 FAS FGF16 FGF4 FZD10 GDF7 HDAC2 IHH KCNN2 KRAS LEF1 MAPK3 MEP1A MMP15 NCOA1 PLCB1 PLCE1 PPP2CA SLC10A1 SPOPL STX3 TCF7L2
Column: 12864_2024_10508_MOESM3_ESM.xlsx-Sheet1-Unnamed_41

Genes (32): CKS2 CNGA2 CREB1 CREB3 DNAJC6 DRD1 E2F4 EGF FGF1 FGF18 FGF6 FZD3 GABRA5 GLI2 HHATL HHEX IL12B KCNN3 L1CAM LGR4 LHX5 LPAR1 MAPKAP1 MEP1B MMP16 NCOA2 PLCB2 PLCG1 PPP2CB SLC10A2 STXBP1 ZBTB16
Column: 12864_2024_10508_MOESM3_ESM.xlsx-Sheet1-Unnamed_42

Genes (31): CCNA2 CNGB3 COL4A2 CREB3L1 CREB3L4 DNM1 DRD2 E2F5 EIF4E ERBB3 FGF16 FGF20 FGF7 FZD7 GNB3 GSK3B HMGA2 IQGAP1 KCNN4 LGR5 LPAR3 MIOS MME MMP17 NOTCH2 PLCB4 PLCG2 PTCH2 RBX1 SLC22A1 TCIRG1
Column: 12864_2024_10508_MOESM3_ESM.xlsx-Sheet1-Unnamed_43

Genes (34): CEBPE COL4A3 CREB1 CREB3L2 DNM3 DRD5 DUOX1 EIF4E2 EP300 FGF1 FGF18 FGF3 FGF9 GNAI1 GRM1 HOXA10 ID1 ITGA2 LGR6 LPAR5 LRIG2 LRP5 MAP2K2 MMP24 MTOR NOTCH3 PDX1 PLCH1 POMC PRCP RGMA SLC22A7 SMURF2 UNC13A
Column: 12864_2024_10508_MOESM3_ESM.xlsx-Sheet1-Unnamed_44

Genes (32): COL4A5 CREB3L1 CREB3L3 DUOX2 EDN2 EHD1 EPHA2 FCGR1A FGF16 FGF19 FGF4 FGFR3 FZR1 GNAI3 IGF1 ITGA5 ITPR3 LATS2 LRRC4C MAP2K2 MAPK1 MMP25 NPRL3 NRAS PLCB1 PLCH2 PRKACA PRSS2 RHOA SLC2A1 SPOP UNC13B
Column: 12864_2024_10508_MOESM3_ESM.xlsx-Sheet1-Unnamed_45

Genes (29): CREB3L2 CREB5 CREBBP DUOXA2 EDN3 EHD3 EPO FGF18 FGF20 FGF6 FGFR4 GADD45B GNAQ HRAS IGF1R ITGAV LEF1 MAPK1 MAPK3 NACA NRAS PDPK1 PLCB2 PLCZ1 PRKACB ROCK1 SLC15A1 SLC4A5 UNC13C
Column: 12864_2024_10508_MOESM3_ESM.xlsx-Sheet1-Unnamed_46

Genes (32): AP2A1 CREB3L3 CREBBP CRKL EDNRA EHD4 ERBB3 FGF19 FGF3 FGF7 GADD45G GCK GNAS GPX2 IL1R2 ITGB1 LIMD1 LRP5 MAPK3 MAT2A MEIS1 NR4A2 P2RX2 PDPK1 PFKFB2 PIM1 PLCB4 PRKCB RPS6KB1 SLC1A1 SLC51A SYNJ1
Column: 12864_2024_10508_MOESM3_ESM.xlsx-Sheet1-Unnamed_47

Genes (31): AP2S1 CREB5 CSF1R CSNK1A1 EDNRB EPN2 EREG FGF20 FGF4 FGF9 GIT1 GPX8 GSK3B IL6 ITGB3 MAP3K7 MAT2B MET MRAS NANOG P2RY1 PDE4B PFKL PIK3CA PRKACA RAF1 RPS6KB2 SLC36A1 SLC9A3 SYNJ2 TCF7L2
Column: 12864_2024_10508_MOESM3_ESM.xlsx-Sheet1-Unnamed_48

Genes (34): ATP6V0C CREBBP CSF3R DLG1 EPS15 F2RL1 FGF1 FGF3 FGF6 FOS GNA13 HDAC1 HSD3B1 HSP90B1 INPP5J ITGAM ITGB5 MAPK10 MGST2 MOB1A MOCS2 MS4A2 MYL9 NEUROG1 PDE1B PDE4D PFKM PIK3CB PRKACB SLC36A3 SLCO1A2 SMAD1 TCF7 TYR
Column: 12864_2024_10508_MOESM3_ESM.xlsx-Sheet1-Unnamed_49

Genes (32): ATP6V1E1 CRH CTBP2 DLG2 EPS15L1 FGF16 FGF4 FGF7 FSHB GNAI1 GNG12 HDAC2 ITPR2 ITPR3 JMJD1C MAPK8 MGST3 MOB1B MTHFD1 MTOR NCK2 NRAS PI4KB PIK3CA PIK3CD PLCB1 PRKCB SLC36A4 SLCO1B3 SMAD2 TAS1R1 TYRP1
Column: 12864_2024_10508_MOESM3_ESM.xlsx-Sheet1-Unnamed_50

Genes (32): CPLX3 CRHR2 CTNNA1 DLG3 FGF18 FGF6 FGF9 FGFR3 FSHR GNAI3 INSRR KCNK2 KDM6A KDR MAD2L1 MAPK9 MTHFD2 MTOR NEO1 NRAS OTX1 PALS1 PIK3CB PIK3R1 PLCB2 PLCD1 RAPGEF4 SLC38A2 SMAD3 TAS2R7 UGT1A6 WNT1
Column: 12864_2024_10508_MOESM3_ESM.xlsx-Sheet1-Unnamed_51

Genes (31): CTNNA3 DNM2 DRD1 DVL2 FGF19 FGF7 FGFR3 FGFR4 GABBR2 GNAS IQGAP1 KCNK3 KLF3 KRAS MAD2L2 MMP7 NADSYN1 NFATC2 NFE2L2 NKD1 PAX6 PDGFA PIK3CD PLCB4 PLCD3 PRKAA2 SLC2A1 SLC3A2 SMAD4 TAS2R9 WNT11
Column: 12864_2024_10508_MOESM3_ESM.xlsx-Sheet1-Unnamed_52

Genes (30): ADCY6 CUL1 DRD2 DVL3 FGF20 FGF9 FGFR4 GABRA2 GBF1 GRB2 IQGAP2 LDLR LMO2 MCM2 NFATC2 NFATC3 NFS1 NRAS PARD6B PCGF1 PDGFC PIK3R1 PLD1 PRKCB SACM1L SLC17A6 SLC7A7 SMAD5 SNAP25 WNT16
Column: 12864_2024_10508_MOESM3_ESM.xlsx-Sheet1-Unnamed_53

Genes (29): ADCY6 ATP1A3 CUL2 DRD5 EGF FGF3 FGFR3 FLNB GABRA3 GIT1 GSTA4 ITGA11 LEF1 LUM MCM3 NFATC3 NFATC4 NME1 PARD6G PBRM1 PCGF2 PDGFD PLCB1 PLD2 PRR5 SLC6A9 SLC7A8 SMAD6 WNT2
Column: 12864_2024_10508_MOESM3_ESM.xlsx-Sheet1-Unnamed_54

Genes (28): ATF2 CXCL12 EDN2 EIF2AK2 FGF4 FGFR4 FLNC GABRA4 GIT2 GSTM3 ITGA2 MAP2K2 MCM4 NFATC4 NGEF NME2 PCGF3 PDGFRA PIK3CA PLCB2 PPP1CC PRKACA PRR5L SCT SLC7A9 SMAD7 STX1A WNT2B
Column: 12864_2024_10508_MOESM3_ESM.xlsx-Sheet1-Unnamed_55

Genes (26): ATP1A3 CXCL8 EDN3 EP300 FGF6 FLT1 GABRA6 GRK2 GSTO1 ITGA4 MAPK1 MCM6 NKD1 NME4 NRAS PCGF5 PIK3CA PIK3CB PLCB4 PPP2CA PRKACB RHEB SLC22A8 SLC8A2 SMURF1 WNT4
Column: 12864_2024_10508_MOESM3_ESM.xlsx-Sheet1-Unnamed_56

Genes (28): CREB3 CXCR4 EDNRA FADD FGF7 FLT3 GABRB1 GDNF GRK3 IKBKE ITGA5 MAF MAPK3 MDM2 NLK NME6 NRP1 PCGF6 PIK3CB PIK3CD PLCD4 PPP2CB PRKCB RHOA SLC4A2 SLC8A3 TGFB3 WNT5A
Column: 12864_2024_10508_MOESM3_ESM.xlsx-Sheet1-Unnamed_57

Genes (29): CREB3L4 CYCS EP300 FAS FGF9 FOS GABRB3 GNA14 GRK4 ITGA9 JAG1 MAX MC2R MDM2 NME7 NTN1 ORC1 PIK3CA PIK3CD PIK3R1 PLCB1 PLCE1 PPP2R2A PTH RNF152 SLC51B SLC9A3 TGFBR1 WNT5B
Column: 12864_2024_10508_MOESM3_ESM.xlsx-Sheet1-Unnamed_58

Genes (28): DAPK1 FFAR2 FGFR3 FOXO1 GABRD GADD45B GNA15 GRK5 ITGAD ITPR3 JAK2 MDM2 MEN1 MET NMNAT1 NTN4 ORC3 PIK3CB PIK3CG PLCB2 PLCG1 PPP2R2B PTH1R RPS6 SLC5A1 TGFBR2 WNT6 XPNPEP2
Column: 12864_2024_10508_MOESM3_ESM.xlsx-Sheet1-Unnamed_59

Genes (27): ATP1A3 DAPK2 FGFR4 FZD10 GABRE GADD45G GNAL GRK7 ITGAE KCNN1 KLF4 MEF2C MMP9 NMNAT2 NR5A1 NTNG1 ORC4 PIK3CD PIK3R1 PLCB4 PLCG2 PPP2R2C PTHLH RPS6KA1 SULT2A1 TGIF1 WNT7A
Column: 12864_2024_10508_MOESM3_ESM.xlsx-Sheet1-Unnamed_60

Genes (28): CELA2A DAPK3 FLT1 FOS FZD3 GABRG1 GNAQ GNG12 HSPA8 ITGAM KPNA3 MEIS1 MRAS OXSM PAK2 PDE11A PIK3R1 PIP5K1A PLCZ1 PORCN PRKCB PRKCZ PRKDC RHOA RPS6KA2 STX1A THBS1 WNT7B
Column: 12864_2024_10508_MOESM3_ESM.xlsx-Sheet1-Unnamed_61

Genes (27): COL11A2 DDB2 FLT3 FSHB FZD7 GABRG2 GNAS GRB2 IGF1R ITGAV KPNA4 MEN1 MTOR PAK3 PANK1 PDE8A PIP5K1B PPP3CA PRKACA PTTG1 RASSF6 RB1 RIF1 RPS6KA3 RUNX2 THSD4 WNT8B
Column: 12864_2024_10508_MOESM3_ESM.xlsx-Sheet1-Unnamed_62

Genes (27): CTRL DVL2 FOXO3 FSHR GABRG3 GNAS GRIN2A HGF IL2RA ITGB1 KPNA5 MET NANOG PAK4 PANK3 PDE8B PIP5K1C PPP3CB PRKACB RAD21 RPS6KA6 RPS6KB1 RXRA SAV1 SKIL WNT9A ZFYVE16
Column: 12864_2024_10508_MOESM3_ESM.xlsx-Sheet1-Unnamed_63

Genes (26): DVL3 FXYD2 G6PC3 GABRP GRB2 GRM5 HSPA8 IQSEC1 ITGB3 KCNJ13 KPNB1 MITF NRAS PAK5 PDXP PLA2G4A PLCB1 PPP3CC PRKCB RB1 RPS6KB1 RPS6KB2 RXRG SMAD1 WNT9B ZFYVE9
Column: 12864_2024_10508_MOESM3_ESM.xlsx-Sheet1-Unnamed_64

Genes (24): ACVR1B ADCY6 E2F3 GABBR2 GALR1 GHR GRPR GSK3B IGF1 IQSEC2 ITGB5 KRAS MLLT1 PAK6 PDCD4 PLA2G4D PLCB2 PMM1 PPP3R1 RBX1 RCAN1 RPS6KB2 SLC34A2 SMAD2
Column: 12864_2024_10508_MOESM3_ESM.xlsx-Sheet1-Unnamed_65

Genes (24): CREB3 EDNRA GALR3 GCG GDF5 GNB1 HDAC1 HGF IGF1R IST1 ITGB6 MLLT3 NHERF1 PARD6B PDPK1 PLA2G4F PLCB4 PPCDC PRICKLE1 RCAN2 RPTOR SLC16A10 SMAD2 SMAD3
Column: 12864_2024_10508_MOESM3_ESM.xlsx-Sheet1-Unnamed_66

Genes (24): CREB3L4 EDNRB GCG GHRL GNB2 HAMP HDAC2 HRH1 IGF2 KIF5A KNG1 MMP9 PARD6G PIK3CA PLCB1 POMC PRICKLE2 PSAT1 RHEB RRAGA SLC1A5 SMAD3 SMAD4 SOST
Column: 12864_2024_10508_MOESM3_ESM.xlsx-Sheet1-Unnamed_67

Genes (25): EGF FZD5 GHR GIP GNB4 HES6 HRH2 ID2 IKBKB KIF5B KRAS MYCN PDPK1 PIK3CB PLCB2 PRICKLE3 PRKACA PTS RRAGB RXRA SMAD4 SMAD5 SMAD7 SMARCA4 TNFSF11
Column: 12864_2024_10508_MOESM3_ESM.xlsx-Sheet1-Unnamed_68

Genes (24): EGLN3 FZD9 GHRH GLI1 GNB5 HEY1 HTR2A IKBKG INHBC KIF5C NGFR PIK3CA PIK3CD PLCB4 PRKACA PRKACB QPRT RRAGD RXRG SMARCB1 SMC1A SNAI2 SOX2 VDR
Column: 12864_2024_10508_MOESM3_ESM.xlsx-Sheet1-Unnamed_69

Genes (24): ADCY6 EML4 GHRHR GLI3 GNG12 HEY2 HRAS HTR2C IL1A LDLR NR4A3 PIK3CB PIK3R1 PLCG1 PPP2R1B PRKACB RAP1A RDH12 SESN2 SIN3A SMARCC1 SMC1B SOX2 TBX3
Column: 12864_2024_10508_MOESM3_ESM.xlsx-Sheet1-Unnamed_70

Genes (24): ARHGEF1 EP300 GHRL GLP1R GNG13 HEYL HTR7 IL1R1 LPAR1 NSD2 PIK3CD PLAU PLCG2 PRKCB RAF1 RAP1B RBL1 SDR16C5 SGK1 SLC16A2 SMARCD2 SMC3 STK3 TCF3
Column: 12864_2024_10508_MOESM3_ESM.xlsx-Sheet1-Unnamed_71

Genes (25): ATF2 EPO GIP GNAI1 GNG2 IBSP INSR ITPKC LPAR5 MDM2 NTRK1 PIK3R1 PLCE1 PLD1 PSEN1 RB1 RGMB SHMT1 SLC2A1 SLC38A9 SMARCD3 STAG2 TCF7 TCF7L2 WNT1
Column: 12864_2024_10508_MOESM3_ESM.xlsx-Sheet1-Unnamed_72

Genes (23): BGLAP ESR1 GLP1R GNAI3 GNG4 ITPR2 KDR MAP2K2 MVB12B PAX3 PLCG1 PLD2 RAC1 SLC3A2 SMARCE1 SMURF2 SPR SRC TCF7L2 TEAD1 TFDP2 WNT10B WNT11
Column: 12864_2024_10508_MOESM3_ESM.xlsx-Sheet1-Unnamed_73

Genes (20): CREB3 ESR2 GLRA1 GNAS GNG7 KDR KITLG MAPK1 NEDD4 PAX5 PLCG2 PLPP2 RAC2 SOS2 SP1 STAT1 TDO2 TGFB3 USP8 WNT16
Column: 12864_2024_10508_MOESM3_ESM.xlsx-Sheet1-Unnamed_74

Genes (23): CREB3L4 ETS1 GLRA2 GNGT1 GPHB5 KRAS LHCGR MAPK3 NEDD4L PAX7 PLPP3 PLXNA1 PPP1CC RBX1 STK11 TCF7L2 TFDP1 TGFBR1 THRA TPK1 TTK WDR5 WNT2
Column: 12864_2024_10508_MOESM3_ESM.xlsx-Sheet1-Unnamed_75

Genes (23): CYP27B1 FADD GLRA3 GPR119 GRB2 IFNAR2 MAP2K2 MCOLN2 MOS PARD6B PBX3 PLXNA4 PPP1R12B PTGFR RHOA STRADA TERT TGFBR2 THRB UGDH WEE1 WNT1 WNT2B
Column: 12864_2024_10508_MOESM3_ESM.xlsx-Sheet1-Unnamed_76

Genes (24): FAS GLRB GRIA1 GSK3B IKBKB ITPR3 MAP2K3 MAPK1 MCU MRAS PARD6G PDGFA PLXNB1 PRKACA PTPN11 ROCK2 STRADB TGFB3 TP53BP2 TSC2 UGT1A6 WEE2 WNT11 WNT4
Column: 12864_2024_10508_MOESM3_ESM.xlsx-Sheet1-Unnamed_77

Genes (23): FGF1 GPHB5 GRIA2 HGF IKBKE MAP2K4 MAPK3 MET MMP14 MYH11 PDCD6IP PER2 PLXNB3 PRKACB RALA ROR1 TBC1D7 TGFBR1 TP73 WNT16 WNT4 WNT5A YWHAQ
Column: 12864_2024_10508_MOESM3_ESM.xlsx-Sheet1-Unnamed_78

Genes (24): ACTG1 FGF16 GPR156 GRIA3 IBSP IKBKG MAP2K5 MGST2 MYH14 MYLK2 PDE4A PDGFRA PLAT PLXNC1 PRKCB RALB ROR2 TGFBR2 TSC1 UROS WNT1 WNT2 WNT5B YWHAZ
Column: 12864_2024_10508_MOESM3_ESM.xlsx-Sheet1-Unnamed_79

Genes (23): ANAPC16 ATP1A3 FGF18 GPR50 GRIA4 IRF1 MAP2K6 MGST3 MYL10 MYLK4 PDE4C PIP5K1A PLAU PPP3CA PTCH1 RAPGEF3 RSPO1 TSC2 VKORC1 WNT1 WNT11 WNT2B WNT6
Column: 12864_2024_10508_MOESM3_ESM.xlsx-Sheet1-Unnamed_80

Genes (22): ATP2A2 CCNA2 FGF19 GPR83 GRIN2A ITGA11 MAP3K1 MYL9 NGF PIP5K1B PML PPP3CB PTK2 RAF1 RAPGEF4 RSPO3 TTI1 VKORC1L1 WNT11 WNT16 WNT4 WNT7A
Column: 12864_2024_10508_MOESM3_ESM.xlsx-Sheet1-Unnamed_81

Genes (22): BCAT2 CASP9 CDC20 FGF20 GRIA1 GRIN2B ITGA2 MAP3K13 MYLK2 NOS1 PIP5K1C PPP3CC PRCC PTPN11 RHEB RUVBL1 SLC34A1 ULK1 WNT16 WNT2 WNT5A WNT7B
Column: 12864_2024_10508_MOESM3_ESM.xlsx-Sheet1-Unnamed_82

Genes (23): CDC25B COQ7 FGF3 GRIA2 GRIN3A HRAS IFNAR2 ITGA4 MAP3K2 MYLK4 NOS2 PLD1 PPP3R1 PROM1 PXN RHOA SENP2 SP1 WNT1 WNT2 WNT2B WNT5B WNT8B
Column: 12864_2024_10508_MOESM3_ESM.xlsx-Sheet1-Unnamed_83

Genes (22): CDC26 DHFR FGF4 GRIA3 HCAR1 IGF1 ITGA5 MAP3K20 MED1 NCKAP1 NTRK1 PLD2 PRKCZ PTK2 RAC1 RRAS2 SFRP1 WNT11 WNT2B WNT4 WNT6 WNT9A
Column: 12864_2024_10508_MOESM3_ESM.xlsx-Sheet1-Unnamed_84

Genes (22): CDK4 EARS2 FGF6 GRIA4 HCAR2 IGF1R ITGA9 MAP3K3 MED30 NCKAP1L NTRK2 PML PTCH1 RARA RHOA SFRP2 SOS2 WNT16 WNT4 WNT5A WNT7A WNT9B
Column: 12864_2024_10508_MOESM3_ESM.xlsx-Sheet1-Unnamed_85

Genes (22): CDKN1B FGF7 GCLC GRID1 HCN2 IGF2 ITGAV MAP3K4 MED4 NRAS NTRK3 PRKCZ PTK2 REL ROCK1 SIAH1 SPHK1 WNT2 WNT5A WNT5B WNT7B ZIC3
Column: 12864_2024_10508_MOESM3_ESM.xlsx-Sheet1-Unnamed_86

Genes (22): ACVR1B CDKN2D FGF9 GRIK1 HCN4 HMBS IKBKB ITGB1 MAP3K7 NTSR1 PAK2 PLCD1 PSD3 PTPN11 ROCK2 RUNX1 SMAD3 TSC1 WNT2B WNT5B WNT6 WNT8B
Column: 12864_2024_10508_MOESM3_ESM.xlsx-Sheet1-Unnamed_87

Genes (23): E2F1 FGFR3 FZD5 GRIK2 HHIP HPD IKBKG ITGB3 MAP3K8 MTOR ORAI2 PAK3 PLCD3 RAB10 RAC1 RPS6 RUNX2 SMAD4 TSC2 WNT4 WNT6 WNT7A WNT9A
Column: 12864_2024_10508_MOESM3_ESM.xlsx-Sheet1-Unnamed_88

Genes (23): ADCY6 FGFR4 FZD9 GRIK3 HTR1A IL2RA ITGB5 LIPT2 MAP4K2 NOTCH2 ORAI3 ORC6 PAK4 RAB11FIP1 RAC2 RAF1 RPS6KB1 RXRA SOST WNT5A WNT7A WNT7B WNT9B
Column: 12864_2024_10508_MOESM3_ESM.xlsx-Sheet1-Unnamed_89

Genes (22): ADCY6 ARF1 FH GRIK4 HAND1 HTR1D IL4 ITGB6 MAP4K3 NRAS OXTR PAK5 RAB11FIP2 RASA1 RBL1 RPS6KB2 RXRG SLC16A10 SOX17 WNT5B WNT7B WNT8B
Column: 12864_2024_10508_MOESM3_ESM.xlsx-Sheet1-Unnamed_90

Genes (22): ARF4 ATF2 FLT3 GRIN2A HRAS HTR1F IL4R JAG1 MAP4K4 NADK2 P2RX1 PAK6 PAQR5 RAB11FIP4 RGMA RRAS2 SFN SIN3A TBL1XR1 WNT6 WNT8B WNT9A
Column: 12864_2024_10508_MOESM3_ESM.xlsx-Sheet1-Unnamed_91

Genes (22): AVPR1A CDK4 FOS GRIN2B ID2 IL6 JAK1 KCNK2 MAPK1 NQO1 P2RX3 PDGFA PGR RAB11FIP5 RHOA SDC1 SIX1 TCF7L2 TFDP1 WNT7A WNT9A WNT9B
Column: 12864_2024_10508_MOESM3_ESM.xlsx-Sheet1-Unnamed_92

Genes (22): AVPR2 CDKN1B FOXO1 GRIN3A IL6R IL6ST KRAS LHCGR MAPK10 P2RX4 PANK2 PDGFC PIK3CA RAB22A RHOD SIX4 SMAD2 TLE3 WNT7B WNT9B WTIP ZBTB17
Column: 12864_2024_10508_MOESM3_ESM.xlsx-Sheet1-Unnamed_93

Genes (20): ACTG1 CREB3 CYTH3 FRAT2 GRM5 IL7 INHBC LAMA3 MAPK3 P2RX5 PDGFD PHOSPHO2 PIK3CB RAB31 RND1 SLC45A3 SMO TLE4 WNT8B WWC1
Column: 12864_2024_10508_MOESM3_ESM.xlsx-Sheet1-Unnamed_94

Genes (21): BAX CREB3L4 DGKQ FZD10 GRM6 INSR LAMA5 LIF MAP2K2 MAPK7 P2RX6 PDGFRA PIK3CD PNPO RAB5C ROBO1 SMAD1 SOS2 VANGL2 WNT9A WWTR1
Column: 12864_2024_10508_MOESM3_ESM.xlsx-Sheet1-Unnamed_95

Genes (21): BCL2L1 CYP17A1 DNM2 FZD3 GRM7 IRS1 LAMB2 MAPK1 MAPK12 MAPK8 P2RX7 PFN4 PIK3R1 PPCS RAB7A ROBO2 SPI1 SRC WIF1 WNT9B YWHAQ
Column: 12864_2024_10508_MOESM3_ESM.xlsx-Sheet1-Unnamed_96

Genes (21): ATP6V1E1 CDK4 E2F1 FCER1A FZD7 GRM8 ITGA11 LAMC1 MAPK10 MAPK14 MAPK8IP1 PDE1C PIK3CA PRKACA RBSN RDH13 ROCK1 SPINT1 THBS1 WNT1 YWHAZ
Column: 12864_2024_10508_MOESM3_ESM.xlsx-Sheet1-Unnamed_97

Genes (21): ACTG1 DEPDC5 E2F1 FCER1G FZD5 GADD45B GRP ITGA2 LAMC2 MAPK3 MAPK8IP3 PDGFA PIK3CB PRKACB RAF1 RHOA ROCK2 SS18 TIAM1 UMPS WNT11
Column: 12864_2024_10508_MOESM3_ESM.xlsx-Sheet1-Unnamed_98

Genes (21): AFP FRAT1 FZD5 FZD9 GADD45G GRM1 GRPR ITGA4 LAMC3 MAPK8 MAPK9 PDGFC PIK3CD PRKCB RNF41 SEMA3A SETDB1 SS18L1 TLR2 UROD WNT16
Column: 12864_2024_10508_MOESM3_ESM.xlsx-Sheet1-Unnamed_99

Genes (20): AJUBA FZD5 FZD9 GLI1 HCRT HRAS ITGA5 ITPR3 LFNG MAPK9 MAX PDGFD PIK3R1 RB1 RUFY1 SEMA3C TCF3 TCF7 TLR4 WNT2
Column: 12864_2024_10508_MOESM3_ESM.xlsx-Sheet1-Unnamed_100

Genes (19): BBC3 FZD9 GLI2 HCRTR1 HRAS ITGA9 LPAR2 MC2R MECOM PDGFRA PIKFYVE RPS6KA1 SEMA3D SH3GL2 SP1 TFE3 TWIST2 WNT10B WNT2B
Column: 12864_2024_10508_MOESM3_ESM.xlsx-Sheet1-Unnamed_101

Genes (18): FZD5 GLI3 HRAS HRH1 ITGAV LAMTOR1 MEF2C MYL9 PHKA1 PIK3R6 PIP4K2A RPS6KA2 SEMA3E SH3GL3 TCF7 TGFBR2 VAV2 WNT4
Column: 12864_2024_10508_MOESM3_ESM.xlsx-Sheet1-Unnamed_102

Genes (18): FZD9 GNA13 HRH2 ITGB1 KEAP1 LAMTOR2 MET NPPA PHKA2 PIP4K2B PLPP1 RPS6KA3 SEMA3G SH3GLB1 TLX1 WDR5B WNT1 WNT5A
Column: 12864_2024_10508_MOESM3_ESM.xlsx-Sheet1-Unnamed_103

Genes (18): GDF5 GNAI1 HTR1A ITGB3 MGST1 MKNK1 NPR1 PHKB PIP4K2C PTK2B RAF1 RPS6KA6 SEMA4A SH3GLB2 TLX3 WNT10B WNT11 WNT5B
Column: 12864_2024_10508_MOESM3_ESM.xlsx-Sheet1-Unnamed_104

Genes (17): GNAI3 HTR1D ID2 ITGB5 MKNK2 NPY NQO1 PHKG2 PIP5K1A RAF1 RICTOR RPS6KB1 SEMA4D SH3KBP1 TRAF1 WNT16 WNT6
Column: 12864_2024_10508_MOESM3_ESM.xlsx-Sheet1-Unnamed_105

Genes (18): GNAQ HTR1F ITGB6 LATS1 MAGI1 MRAS NPY1R PHF10 PIP5K1B PLCB1 RALGDS RPS6KB2 SEMA4F SMAD2 TELO2 TSPAN7 WNT2 WNT7A
Column: 12864_2024_10508_MOESM3_ESM.xlsx-Sheet1-Unnamed_106

Genes (18): GNAS HTR2A JAK1 LLGL1 MAML1 NFATC3 OXT PIP5K1C PLCB2 RAF1 RXRA SEMA6A SHC1 SMAD3 WDR24 WNT16 WNT2B WNT7B
Column: 12864_2024_10508_MOESM3_ESM.xlsx-Sheet1-Unnamed_107

Genes (17): GNB1 HTR2C JAK2 MAML2 NF2 NFKB2 OXTR PLCB4 PPP1CC RXRG SEMA6D SHC1 SMAP2 WNT10B WNT4 WNT8B WT1
Column: 12864_2024_10508_MOESM3_ESM.xlsx-Sheet1-Unnamed_108

Genes (16): GNB2 HTR7 JAK3 MAML3 NGF PARD6A PDE4B PLCD4 PPP1R12B SEMA7A SMARCC2 SMURF1 SOS2 WNT5A WNT9A ZBTB16
Column: 12864_2024_10508_MOESM3_ESM.xlsx-Sheet1-Unnamed_109

Genes (16): BAIAP3 GNB4 INSL3 KDR MAP2K2 NGFR PDE4D PLCE1 PPP1CA PTK2 SLIT1 SNF8 SRC TCF7 WNT5B WNT9B
Column: 12864_2024_10508_MOESM3_ESM.xlsx-Sheet1-Unnamed_110

Genes (16): APCDD1 BAX GNB5 KISS1R KITLG MAPK1 NLK PIK3CA PLCG1 PPP1CB PXN SMO SNX1 STAT5A WNT10B WNT6
Column: 12864_2024_10508_MOESM3_ESM.xlsx-Sheet1-Unnamed_111

Genes (15): BCL2L1 CHD8 GNG12 KNG1 KRAS MAPK3 NRAS PIK3CB PLCG2 PPP2R1B RAC1 SNX2 SRC STAT5B WNT7A
Column: 12864_2024_10508_MOESM3_ESM.xlsx-Sheet1-Unnamed_112

Genes (15): CCNA2 FRAT1 GNG13 LAMA3 LEP MDM2 NTF3 PIK3CD PLCZ1 RAC2 SERPINE1 SNX32 SRGAP1 TNFSF11 WNT7B
Column: 12864_2024_10508_MOESM3_ESM.xlsx-Sheet1-Unnamed_113

Genes (15): CCNT2 FZD5 GNG2 LAMA5 LEPR MFNG NTRK1 PIK3R1 PPIF RGCC SNX4 SRGAP2 TCF7 UGT1A6 WNT8B
Column: 12864_2024_10508_MOESM3_ESM.xlsx-Sheet1-Unnamed_114

Genes (14): CD40 FZD9 GNG4 LAMB2 LHCGR NTRK2 PALS1 PLCE1 PPP3CA RHOA SNX5 TRPC1 WNT10B WNT9A
Column: 12864_2024_10508_MOESM3_ESM.xlsx-Sheet1-Unnamed_115

Genes (13): CDKN1B GNG7 LAMC1 MTOR PAK2 PLD1 PPP3CB ROCK1 SERPINF1 SPG21 TRPC3 VDR WNT9B
Column: 12864_2024_10508_MOESM3_ESM.xlsx-Sheet1-Unnamed_116

Genes (14): ACTG1 CEBPE GNGT1 LAMC2 LPAR1 NFX1 PDGFA PLD2 PPP3CC ROCK2 SRC TCF7 TRPC5 WNT1
Column: 12864_2024_10508_MOESM3_ESM.xlsx-Sheet1-Unnamed_117

Genes (14): ARHGEF1 ELK4 GRB2 LAMC3 LPAR3 NOTCH2 PDGFC POMC PPP3R1 RRAS2 STAM2 TLE2 TRPC6 XIAP
Column: 12864_2024_10508_MOESM3_ESM.xlsx-Sheet1-Unnamed_118

Genes (13): ADCY6 ETV7 FLNA GSK3B LYPD6 NOTCH3 PDGFD POPDC2 PRKACA SCIN TGFBR1 UNC5A WNT10B
Column: 12864_2024_10508_MOESM3_ESM.xlsx-Sheet1-Unnamed_119

Genes (12): ATF2 FCGR1A FRS2 GSTA4 MAS1 NRAS PDGFRA PPP1CC PRKACB SOS2 TGFBR2 UNC5B
Column: 12864_2024_10508_MOESM3_ESM.xlsx-Sheet1-Unnamed_120

Genes (12): CHRNB2 FZD5 GSTM3 HOXA11 MC1R OASL PGF PRKACA PRKCB SRC TTLL3 UNC5C
Column: 12864_2024_10508_MOESM3_ESM.xlsx-Sheet1-Unnamed_121

Genes (12): CREB3 FZD9 GSTO1 HPGD MC2R PARD6B PLA2G4A PRKACB PTAFR TIAM1 USP8 WNT4
Column: 12864_2024_10508_MOESM3_ESM.xlsx-Sheet1-Unnamed_122

Genes (12): CREB3L4 HDAC1 HRAS ID2 MC3R PARD6G PLA2G4D PTCH1 PTGER3 TMSB4X VPS36 WNT5A
Column: 12864_2024_10508_MOESM3_ESM.xlsx-Sheet1-Unnamed_123

Genes (12): CYP1A2 HDAC2 ITPR3 LPAR1 MC4R PIK3CA PLA2G4F PTGER3 PTGFR TTLL3 VPS45 WNT5B
Column: 12864_2024_10508_MOESM3_ESM.xlsx-Sheet1-Unnamed_124

Genes (12): CFL1 DLL1 HEY1 LPAR3 MAPK12 MLNR PIK3CB PPM1A RAC1 RYR3 VAV2 VPS4B
Column: 12864_2024_10508_MOESM3_ESM.xlsx-Sheet1-Unnamed_125

Genes (12): CFL2 DLL3 HEY2 LPAR5 MAPK14 NMU PIK3CD PPP3CA RAC2 SLC25A4 VCL VTA1
Column: 12864_2024_10508_MOESM3_ESM.xlsx-Sheet1-Unnamed_126

Genes (12): DLL4 EFNA4 HEYL MAGI1 NMUR1 PIK3R1 PPARG PPP3CB RAP1A SLC25A5 WASF2 WASHC3
Column: 12864_2024_10508_MOESM3_ESM.xlsx-Sheet1-Unnamed_127

Genes (13): E2F1 EFNB3 HGF MAGI2 NPBWR1 PLAUR PPP2CA PPP3CC RAP1B SLC8A2 SP1 WASHC5 WASL
Column: 12864_2024_10508_MOESM3_ESM.xlsx-Sheet1-Unnamed_128

Genes (13): ACTG1 FGF10 HHIP HRAS MAP2K2 NPY PPP1CA PPP2CB PPP3R1 RAPGEF3 SLC8A3 WASL ZBTB17
Column: 12864_2024_10508_MOESM3_ESM.xlsx-Sheet1-Unnamed_129

Genes (11): ACTN4 HRAS ILK MAPK1 NPY1R PPP1CB PPP2R2A PRKACA RAPGEF4 SPHK1 WIPF1
Column: 12864_2024_10508_MOESM3_ESM.xlsx-Sheet1-Unnamed_130

Genes (11): ARHGAP35 HSP90AB1 LIMK1 MAPK3 NPY2R PPP1R12C PPP2R2B PRKACB RHOA STIM1 WIPF2
Column: 12864_2024_10508_MOESM3_ESM.xlsx-Sheet1-Unnamed_131

Genes (11): ARHGEF1 HSP90B1 LRRC4 MCL1 NPY5R PPP2R2C PRKCB PTPN6 ROCK1 TACR1 ZFYVE16
Column: 12864_2024_10508_MOESM3_ESM.xlsx-Sheet1-Unnamed_132

Genes (12): ARPC1B IFNAR2 KPNA2 MDM2 NR3C1 PARD6A PPP2R3A PTPN5 RAF1 ROCK2 TNNC1 ZFYVE27
Column: 12864_2024_10508_MOESM3_ESM.xlsx-Sheet1-Unnamed_133

Genes (12): ARPC3 IFNG KPNA6 MET NTS PLXNA3 PPP2R5B RAC1 RRAS2 TIMP3 TPCN1 ZFYVE9
Column: 12864_2024_10508_MOESM3_ESM.xlsx-Sheet1-Unnamed_134

Paper: PMC11167949 (part 1 of 24)
